Paper: PMC212698
Gene lists read by software from the paper's tables and supplementary files (Rummagene). Names were converted to human gene symbols, whatever the organism studied; row order is not kept.

Column: pbio.0000020.st001.xls-Sheet1-Unnamed_2
Caption: allele frequencies from 0.003 to 0.50. Of the 152 SNPs chosen for further study (**Table S1**)  Genotype Counts and Frequencies for All SNPs Genotyped in This Study(79 KB XLS)  Click here for additional data file
Genes (70): ABCC8, ABCC9, ADCYAP1R1, ADRB3, AHSG, AKT1, AKT2, CAV3, CDX2, CETP, CPE, ENPP1, ENPP2, FABP2, FABP4, FBP1, FOXO3, FYN, GAL, GC, GCK, GH1, GLP1R, GPD1, GRB10, GRB14, GRB2, GRB7, GYS1, GYS2, HK1, HK2, HNF1A, HNF1B, HNF4A, INPPL1, INS, INSR, IRS1, KCNJ11, KCNJ6, LIPC, LIPE, NCOA1, NEUROD1, NOS3, PAX4, PAX6, PCK1, PDE3B, PFKM, PIK3CA, PIK3R1, PLCG1, PPARG, PPARGC1A, PPP1CC, PPP1R3A, PPP2R1A, PYY, RPS6KA2, RXRG, SCG5, SLC2A2, SLC2A4, SLC2A5, SLC37A4, SOS1, SOS2, STXBP3
